Paper: PMC11519120
Source: Rummagene, which extracts columns of genes from supplementary tables. Genes are given as human symbols even where the study used another organism, and not in the table's order.

Column: 12031_2024_Article_2279.nxml-Table_1-Gene; 12031_2024_Article_2279.nxml-Table_3-Gene
Genes (8): BSND, CDH23, GJB2, MYO15A, MYO7A, OTOF, SLC26A4, TMIE
